Paper: PMC5642491
Gene lists read by software from the paper's tables and supplementary files (Rummagene). Names were converted to human gene symbols, whatever the organism studied; row order is not kept.

Column: oncotarget-08-69456.nxml--Candidate_genes
Caption: fewer copy number aberrations than translocation-negative tumors (Figure 3) (mean values translocation-positive vs translocation-negative: 2.**4**)  Recurring copy number aberrations exclusively found in MEC samples without the t(11;19)(q21;p13) translocation (n = 10)ADGRL2MiR-26a-1, CTDSPLFOXP1PDCD6, TRIODROSHAADAMTS12, TARS, RAD1DAB2AUTS2BRAFTRAPPC9CDKN2A, CDKN2B, MTAPPLD2, MiR134ALOX15B,MAP2K4ELAC2,MAP2K3
Genes (23): ADGRL2, ALOX15B, ANGPT1, AUTS2, BRAF, CYP7B1, DAB2, DROSHA, DSC3, ELAC2, FABP5, FOXP1, MAML2, MAP2K3, MAP2K4, PIK3R1, PLAG1, POU6F2, RGS4, SNAI2, SULF1, TRAPPC9, WWP1

Column: oncotarget-08-69456.nxml--Candidate_gene_s
Genes (9): ADGRL2, AUTS2, BRAF, DAB2, DROSHA, FOXP1, MAP2K3, MAP2K4, TRAPPC9
